Paper: PMC12463245
Gene lists read by software from the paper's tables and supplementary files (Rummagene). Names were converted to human gene symbols, whatever the organism studied; row order is not kept.

Column: pone.0332954.s002.pdf-0-Unnamed_0
Genes (6): TLR3, RIGI, GAPDH, SMOC1, IL6, IFIH1
